Source: Rummagene, which extracts columns of genes from supplementary tables. Genes are given as human symbols even where the study used another organism, and not in the table's order.

Genes (30): ASPM, BRCA1, CCNB2, CENPA, CENPF, CHD1, DLGAP5, E2F6, EGR1, ETS1, FOXM1, FOXO4, GAPDH, GATA3, GINS1, HSPG2, KIF14, KLHDC8A, LAMC1, NFYA, NFYB, POU2F2, REST, RRM2, RUNX3, SP1, SP2, STAT1, STAT3, YY1
Column: JCMM-24-9613-s003.docx-0-Supplementary_Table_1_Real-time_PCR_primers_for_the_detection_of_gene_expression
Caption: KEGG pathway enrichment analysis were performed to explore potential biological functions of DEGs (Table **S1**)  Table S1  Click here for additional data file

Paper: PMC7520292
